Gene lists read by software from the paper's tables and supplementary files (Rummagene). Names were converted to human gene symbols, whatever the organism studied; row order is not kept.

Genes (17): CCL2, CCL5, CXCL10, IFNG, IL10, IL13, IL15, IL17A, IL1RN, IL2, IL4, IL5, IL6, IL7, IL9, TNF, VEGFA
Column: Table_2.docx-0-Cytokine
Caption: A panel of 27 clinically detectable inflammatory cytokines and chemokines ( **Table S2**)  Click here for additional data file

Genes (26): CCL11, CCL2, CCL3, CCL4, CCL5, CSF2, CSF3, CXCL10, CXCL8, FGF2, IFNG, IL10, IL13, IL15, IL17A, IL1B, IL1RN, IL2, IL4, IL5, IL6, IL7, IL9, PDGFRB, TNF, VEGFA
Column: Table_2.docx-0-Gene_symbol
Caption: A panel of 27 clinically detectable inflammatory cytokines and chemokines ( **Table S2**)  Click here for additional data file

Genes (1163): ABCF1, ABI3, ABLIM1, ABTB3, ACER3, ACSL1, ACSL3, ACSL4, ACVR1B, ADA, ADA2, ADAM9, ADCY3, ADGRE1, ADGRE3, ADGRG1, ADGRG3, ADM, ADRB2, AFF3, AGAP4, AGFG1, AGPAT2, AGTPBP1, AGTRAP, AHSP, AIG1, AIM2, AKAP11, AKAP19, AKNA, AKR1B1, ALAS2, ALDH1A1, ALOX5, ALPK1, ALPL, AMIGO2, AMPH, ANAPC1, ANKRD22, ANKRD34B, ANKRD36, ANKRD55, ANKRD9, ANXA1, ANXA3, APEX1, APH1B, APMAP, APOBEC3B, APOL3, APRT, AQP9, ARG1, ARHGEF18, ARHGEF3, ARL14EP, ARL2BP, ARL3, ARL4A, ARL4C, ARL8A, ASGR2, ASPH, ASTE1, ATF7IP2, ATIC, ATOSA, ATOSB, ATP11B, ATP5F1A, ATP5MC2, ATP5MJ, ATP6V1C1, ATP8B2, ATP8B4, ATP9A, AUTS2, AZI2, B3GNT5, B3GNT8, BACH2, BANK1, BATF, BCKDHB, BCL11B, BCL2A1, BCL6, BET1L, BEX4, BIN1, BIRC3, BLCAP, BLNK, BLOC1S1, BLOC1S2, BMX, BNIP2, BPGM, BPI, BST1, BTG1, BTN3A1, BTN3A2, BTN3A3, BUB3, C12orf57, C18orf32, C19orf38, C1GALT1C1, C1QB, C3AR1, CA1, CA4, CACNA2D3, CALHM2, CAMP, CAPG, CAPRIN2, CAPZA2, CARD16, CARD19, CARD6, CASP5, CBLB, CBLL1, CBX7, CCL5, CCNA1, CCNB2, CCND2, CCPG1, CCR3, CCR5, CCR6, CCR7, CCT3, CCT4, CCT6A, CCT8, CD160, CD163, CD177, CD1D, CD2, CD24, CD247, CD27, CD3D, CD3E, CD3G, CD5, CD55, CD58, CD59, CD6, CD63, CD74, CD81, CD8A, CD8B, CD96, CDC23, CDC42BPA, CDK5RAP2, CDKN1C, CDKN2C, CEACAM1, CEACAM21, CEACAM4, CEACAM6, CEACAM8, CEP78, CFAP20, CFAP298, CFD, CHCHD10, CHCHD7, CHI3L1, CHIT1, CHMP5, CHMP7, CHPT1, CHST7, CIB1, CISD2, CKAP4, CKLF, CLEC10A, CLEC1B, CLEC2B, CLEC4D, CLEC4E, CLEC5A, CLIC3, CLIP4, CLSTN1, CLU, CMTM5, CNIH4, COG1, COL17A1, COMMD6, COMMD8, COQ8A, CORO2A, COX7B, COXFA4, CPA3, CPD, CPEB4, CPNE5, CPPED1, CPVL, CR1, CREG1, CRIP1, CRISP3, CRTAM, CRTC3, CRY1, CSGALNACT2, CST3, CST7, CTCF, CTDP1, CTNNAL1, CTSD, CTSG, CTSO, CUL1, CUTA, CX3CR1, CXCR4, CXCR5, CXXC5, CYB5B, CYFIP2, CYP1B1, CYSTM1, CYTH1, DAAM2, DACH1, DBI, DCUN1D1, DDAH2, DDHD2, DDIAS, DDX18, DDX21, DDX24, DDX27, DDX47, DDX5, DDX60, DEFA4, DENND2D, DHRS13, DHRS3, DHRS9, DHX15, DKC1, DNAAF5, DNAJC9, DNMT1, DOCK10, DOK3, DPEP2, DPH3, DPP4, DRAM1, DROSHA, DSC2, DUSP6, DYRK2, DYSF, EAF2, ECE1, ECHDC3, ECI2, EEF1G, EEF2, EEIG1, EIF3A, EIF3D, EIF3E, EIF3F, EIF3H, EIF3L, EIF4E3, ELANE, ELOVL5, ELP2, EMB, EMC2, EMILIN2, ENOPH1, ENTPD1, ENY2, EOMES, EPHX2, EPRS1, ERAP2, ERI1, ERLIN1, ERO1A, ERP29, ESYT1, ESYT2, ETS1, ETS2, EVI2A, EVL, EXOC6, EXOSC10, EXOSC4, EXOSC8, EXT1, F5, FAH, FAM117B, FAM162A, FAM177A1, FAM20A, FAM217B, FAM43A, FAM53B, FAM78A, FAM89A, FAN1, FAR1, FAR2, FBL, FBXL16, FBXO21, FBXO30, FCAR, FCER1A, FCER1G, FCGR1A, FCGR3A, FCMR, FCRL3, FECH, FEM1C, FES, FGD4, FGFBP2, FGL2, FHIP1B, FHIT, FKBP1B, FKBP5, FLOT1, FLOT2, FLT3LG, FN3KRP, FNBP4, FNDC3B, FNTA, FOLR3, FOXJ3, FOXO1, FSTL1, FTO, FTSJ1, FURIN, FUS, FUT7, FXYD5, FYN, G0S2, GADD45A, GAL3ST4, GALNT14, GALNT2, GALNT3, GALNT4, GAR1, GAS7, GATA2, GATA3, GBA1, GBP1, GBP5, GCA, GCLM, GCN1, GCSAM, GFUS, GGH, GIMAP1, GIMAP4, GIMAP5, GIMAP6, GIMAP7, GK, GLOD4, GLRX, GMFG, GNG11, GNLY, GOLGA8A, GP9, GPALPP1, GPR141, GPR146, GPR160, GPR171, GPR18, GPR183, GPR84, GPRASP1, GRAMD1A, GRB10, GRINA, GRK6, GSE1, GSKIP, GTPBP3, GYG1, GYPB, GZMA, GZMB, GZMH, GZMK, GZMM, H1-2, H2AC8, H2BC21, H2BC5, H3C4, HACD3, HAT1, HAUS4, HBD, HCST, HEATR5B, HEBP2, HES6, HGF, HIGD2A, HK3, HLA-DMA, HLA-DMB, HLA-DOA, HLA-DPA1, HLA-DPB1, HLA-DQA1, HLA-DQB1, HLA-DRA, HLA-DRB1, HLA-DRB4, HMBS, HMGB2, HMGN3, HMGN4, HNRNPA0, HNRNPA1, HNRNPDL, HNRNPH1, HNRNPH3, HNRNPR, HOPX, HOXB2, HP, HPGD, HPSE, HSDL2, HSP90AB1, HSPA8, HSPA9, HSPD1, HTATIP2, HTATSF1, HVCN1, IARS1, ICAM2, ICE1, ID2, ID3, IDI1, IDNK, IDO1, IER3, IFI27, IFIH1, IFIT1, IFIT1B, IFIT2, IFIT3, IFT20, IKZF2, IKZF3, IL10RA, IL11RA, IL18R1, IL18RAP, IL1R1, IL1R2, IL1RN, IL23A, IL27RA, IL2RB, IL32, IL4R, IL7R, IMMT, IMP3, IMPDH2, IPO5, IRAG1, IRAK3, IRF1, IRF4, IRF8, ISCA1, ISOC1, ITGA2B, ITGA4, ITGA7, ITGAM, ITK, ITM2A, ITPKC, JAK1, JAK2, JMJD6, KANSL2, KANSL3, KARS1, KBTBD7, KCNA3, KCNMA1, KCTD6, KHDRBS1, KIF1B, KLF10, KLF2, KLF7, KLHL2, KLRB1, KLRC1, KLRD1, KLRF1, KLRG1, KLRK1, KMT2A, KREMEN1, KRT23, LAIR1, LANCL1, LARS1, LAX1, LBH, LCK, LCN2, LDHA, LDHB, LDLR, LDLRAP1, LEF1, LEPROTL1, LGALS2, LGALS8, LHFPL2, LILRA3, LILRA5, LILRA6, LIMK2, LIN7A, LIPN, LMNB1, LPCAT2, LPIN1, LPXN, LRG1, LRIG1, LRPAP1, LRPPRC, LRRC47, LRRN1, LRRN3, LSM1, LTB, LTB4R, LTF, LUC7L2, LY6G6F, LY75, LY86, LY9, LY96, LYAR, LYRM1, LYSMD2, M6PR, MACIR, MAD1L1, MAD2L2, MAF, MAFG, MAGED1, MAL, MAML2, MAN1A1, MANSC1, MAOA, MAP2K6, MAP3K4, MAPK14, MARCKS, MARCO, MATK, MBOAT2, MCCC2, MCEMP1, MCTP1, MCTP2, MCU, MCUB, MEAF6, MEF2A, MEF2C, METAP1, METTL9, MEX3C, MGA, MGAM, MGST1, MICAL1, MID1IP1, MIDEAS, MIIP, MKNK1, MMP8, MMP9, MOAP1, MORC2, MPEG1, MPHOSPH10, MPIG6B, MPO, MRFAP1L1, MRI1, MRPS18B, MS4A1, MS4A3, MS4A4A, MSL3, MTARC1, MTF1, MTHFD2, MTR, MTRFR, MTX1, MTX3, MX1, MXD3, MXI1, MYBL1, MYC, MYCBP2, MYCL, MYL9, MYOM2, NAAA, NABP1, NAE1, NAIP, NANS, NAP1L1, NBEAL2, NDST2, NDUFB1, NDUFB3, NECAB1, NELFCD, NELL2, NEO1, NFATC2, NFATC3, NFE2, NHERF1, NHP2, NIPAL3, NKTR, NLRC3, NLRC4, NLRP1, NME4, NME8, NMT2, NOA1, NOB1, NOL11, NOL4L, NOLC1, NONO, NOP53, NOP56, NOSIP, NPAT, NPM1, NQO2, NR1D2, NRN1, NRROS, NSA2, NSMCE3, NSUN3, NSUN7, NTNG2, NUCKS1, NUCLEOLIN, NUDT4, NUDT9, NUP107, NUP205, NUP93, NXT1, OAS3, OCIAD2, OGFOD1, OLAH, OLFM4, OPLAH, ORM1, ORM2, OSBPL1A, OSCAR, OSGEPL1, OSM, OXNAD1, P2RX1, P2RY10, P2RY8, PABPC4, PADI4, PAFAH2, PAG1, PAN2, PAQR8, PARP1, PASK, PCED1B, PCMT1, PCOLCE2, PCYOX1L, PCYT1A, PDCD10, PDCD4, PDE4B, PDE5A, PDGFC, PDSS1, PDZD8, PEBP1, PECAM1, PECR, PF4V1, PFKFB2, PFKFB3, PGD, PGLYRP1, PGS1, PHTF1, PI3, PID1, PIK3IP1, PILRA, PITPNC1, PJA1, PLAAT4, PLBD1, PLEK2, PLEKHA1, PLEKHG3, PLEKHO1, PLIN3, PLIN5, PLSCR1, PLSCR3, POC1B, POLD2, POLR1B, POLR2B, POM121, POR, POU2AF1, PPBP, PPIH, PPM1K, PPM1M, PPM1N, PPP1CC, PPP1R16B, PPP1R3B, PPP1R3D, PPP3CC, PPP4R2, PPTC7, PRAG1, PRF1, PRKACB, PRKCA, PRKCH, PRKCQ, PRPF19, PRPF8, PRPS1, PRR5L, PRSS23, PSMA6, PSMC6, PSME1, PSME2, PSMG2, PSTPIP2, PTBP1, PTCH1, PTGDS, PTGER4, PTGS1, PTPN4, PTPRCAP, PUF60, PURA, PXK, PYGL, PYHIN1, QSOX1, QTMAN, RAB13, RAB20, RAB32, RABGEF1, RABL2A, RABL2B, RANGRF, RAP1GAP, RASGRP1, RBBP4, RBBP7, RBX1, RCC2, RELL1, REPS1, RETN, RFTN1, RGL4, RGS18, RHOH, RHOU, RIOK3, RIT1, RNASE2, RNASE3, RNASE6, RNASEH2B, RNF11, RNF125, RNF144A, RNF182, RNF44, ROPN1L, RORA, RPA2, RPL10, RPL10A, RPL13, RPL13A, RPL14, RPL15, RPL18, RPL19, RPL22, RPL23A, RPL29, RPL3, RPL4, RPL5, RPL7A, RPLP2, RPS19, RPS23, RPS27L, RPS28, RPS4X, RPS5, RPS6KA5, RPS8, RRAS2, RRP1B, RRS1, RSL24D1, RTL6, RUNX2, RUNX3, S100A12, S100A8, S100P, S1PR1, S1PR5, SAMD3, SAMSN1, SAP30, SAR1B, SARAF, SART3, SATB1, SBK1, SCAF4, SCRN1, SDHAF3, SEC31A, SEC62, SELP, SEMA4A, SERPINB1, SERPINB2, SESN2, SESN3, SET, SF3A3, SF3B6, SFPQ, SFT2D2, SGK1, SGTB, SH2B3, SH2D1B, SH2D2A, SH3GLB1, SH3YL1, SHKBP1, SIAE, SIAH2, SIDT1, SIGLEC5, SIGLEC9, SIPA1L2, SIRPG, SIT1, SKAP1, SLAMF6, SLBP, SLC11A1, SLC14A1, SLC20A1, SLC22A4, SLC25A40, SLC25A5, SLC25A6, SLC26A6, SLC26A8, SLC36A4, SLC38A1, SLC39A8, SLC40A1, SLC49A4, SLC4A7, SLC51A, SLC66A3, SLC7A6, SLC9A8, SLC9D1, SLCO4C1, SLPI, SMAD3, SMARCD3, SMARCE1, SMIM3, SMOX, SMPDL3A, SMS, SMYD2, SNRK, SNRNP200, SNU13, SNX3, SOCS3, SORT1, SPN, SPOCK2, SPON2, SPTB, SPTBN1, SPTLC2, SRPK1, SRSF11, SRSF5, SRSF7, SSBP2, ST3GAL4, ST3GAL5, ST6GAL1, ST6GALNAC3, STAT1, STAT4, STIMATE, STK39, STMN3, STOM, STXBP2, SUB1, SUCNR1, SULF2, SULT1B1, SUN1, SUPT16H, SVBP, SYNE2, SYTL2, TAF15, TAF4, TAGAP, TAP2, TBC1D4, TBC1D8, TBC1D9, TBX21, TCF7, TCL1A, TCN1, TCTN1, TDRD9, TECR, TENT4A, TESPA1, TFDP1, TFF3, TFRC, TGFA, TGFBI, TGFBR3, THBS1, THEM4, THEMIS, THOC1, THUMPD1, TIAM1, TIFA, TIGD3, TIGIT, TIMP1, TIPARP, TLCD4, TLE5, TLR5, TMEM120A, TMEM158, TMEM167A, TMEM243, TMEM260, TMEM70, TMOD1, TMT1B, TMTC1, TNFAIP6, TNFRSF10B, TNFRSF25, TNFSF13B, TNRC6C, TOMM20, TOMM70, TOP2B, TP53I3, TPD52, TPM1, TPST1, TPST2, TRABD2A, TRAF5, TRAT1, TREML1, TRIB1, TRIB2, TRIM44, TRIQK, TRIT1, TRMT13, TSEN54, TSHZ1, TSHZ3, TSLIG3B, TSPAN2, TSPO, TTC19, TTC27, TTC3, TTC39C, TTC9, TTYH2, TULP4, TXK, TXN, TXNDC17, TXNIP, UBAP1, UBAP2, UBASH3A, UBE2C, UBE2F, UBE2H, UBE2J1, UBE2L6, UBR4, UGCG, UHRF2, UNC119B, UPP1, URI1, USP11, USP32, USPL1, UTP3, UTP4, UTRN, VEGFB, VMA21, VMA22, VNN1, VPREB3, VPS13C, VPS9D1, VSIG4, VSTM1, WASHC3, WDFY3, WDR11, WDR54, WFDC1, WIPI1, WSB1, XK, XRCC6, XRRA1, XYLT1, YOD1, YTHDC1, YWHAQ, ZBTB38, ZDHHC19, ZDHHC3, ZFP36L2, ZFP64, ZMYND11, ZNF146, ZNF266, ZNF275, ZNF354A, ZNF395, ZNF438, ZNF512, ZNF529, ZNF573, ZNF664, ZNF706, ZNF83, ZNF91, ZNHIT6
Column: Table_4.xlsx-ts5-Table_S4_Genes_significantly_dysregulated_in_sepsis_patients_of_GSE65682
Caption: were obtained with 528 genes upregulated and 657 genes downregulated ( Figure 1A , **Table S4**)  Click here for additional data file

Genes (1375): A2M, ABCC4, ACKR1, ACKR2, ACKR3, ACKR4, ACO1, ACTA1, ACTG1, ACVR1B, ACVR1C, ACVR2A, ACVR2B, ACVRL1, ADA2, ADAR, ADCYAP1R1, ADIPOQ, ADIPOR1, ADIPOR2, ADM, ADM2, ADRB1, ADRB2, ADRM1, AEN, AGER, AGRP, AGT, AGTR1, AGTR2, AHNAK, AIMP1, AKT1, AKT2, AKT3, ALB, AMBN, AMELX, AMH, AMHR2, ANGPT1, ANGPT4, ANGPTL1, ANGPTL2, ANGPTL3, ANGPTL4, ANGPTL5, ANGPTL6, ANGPTL7, ANOS1, ANXA6, AP3B1, APLN, APLNR, APOBEC3A, APOBEC3C, APOBEC3F, APOBEC3G, APOBEC3H, APOD, APOH, APOM, AQP9, AR, ARAF, AREG, ARG2, ARRB1, ARTN, AVP, AVPR1A, AVPR1B, AVPR2, AZGP1, AZU1, B2M, BACH2, BCL10, BCL3, BDNF, BECN1, BID, BIRC5, BLNK, BMP1, BMP10, BMP15, BMP2, BMP3, BMP4, BMP5, BMP6, BMP7, BMP8A, BMP8B, BMPR1A, BMPR1B, BMPR2, BPHL, BPI, BPIFA1, BPIFA2, BPIFA3, BPIFB1, BPIFB2, BPIFB3, BPIFB4, BPIFB6, BPIFC, BRAF, BRD8, BST2, BTC, BTK, C3, C3AR1, C5, C5AR1, C5AR2, C8G, CACYBP, CALCA, CALCB, CALCR, CALCRL, CALR, CAMP, CANX, CARD11, CASP3, CAT, CBL, CBLB, CBLC, CCK, CCL1, CCL11, CCL13, CCL14, CCL15, CCL16, CCL17, CCL18, CCL19, CCL2, CCL20, CCL21, CCL22, CCL23, CCL24, CCL25, CCL26, CCL27, CCL28, CCL3, CCL3L1, CCL3L3, CCL4, CCL4L1, CCL4L2, CCL5, CCL7, CCL8, CCN1, CCN2, CCN3, CCR1, CCR10, CCR3, CCR4, CCR5, CCR6, CCR7, CCR8, CCR9, CCRL2, CD14, CD19, CD1A, CD1B, CD1C, CD1D, CD1E, CD209, CD22, CD244, CD247, CD28, CD320, CD3D, CD3E, CD3G, CD4, CD40, CD40LG, CD48, CD70, CD72, CD74, CD79A, CD79B, CD81, CD86, CD8A, CD8B, CDC42, CDH1, CDK4, CDNF, CELA1, CER1, CETP, CGA, CGB1, CGB2, CGB3, CGB5, CGB7, CGB8, CHGA, CHGB, CHIT1, CHP1, CHP2, CHUK, CIITA, CKLF, CLCF1, CLDN4, CLEC11A, CLEC4M, CMA1, CMKLR1, CMTM1, CMTM2, CMTM3, CMTM4, CMTM5, CMTM6, CMTM7, CMTM8, CNTF, CNTFR, COLEC10, COLEC12, CORT, CR2, CRABP1, CRABP2, CREB1, CRH, CRHR1, CRHR2, CRIM1, CRIPTO, CRIPTO3, CRLF1, CRLF2, CRLF3, CRP, CSF1, CSF1R, CSF2, CSF2RA, CSF2RB, CSF3, CSF3R, CSH1, CSH2, CSHL1, CSK, CSPG5, CSRP1, CST4, CTF1, CTLA4, CTSB, CTSE, CTSG, CTSL, CTSS, CX3CL1, CX3CR1, CXCL1, CXCL10, CXCL11, CXCL12, CXCL13, CXCL14, CXCL16, CXCL17, CXCL2, CXCL3, CXCL5, CXCL6, CXCL8, CXCL9, CXCR1, CXCR2, CXCR3, CXCR4, CXCR5, CXCR6, CYBB, CYLD, CYSLTR1, CYSLTR2, DAXX, DCD, DCK, DDX17, DEFA1, DEFA1B, DEFA3, DEFA4, DEFA5, DEFA6, DEFB1, DEFB103A, DEFB103B, DEFB104A, DEFB104B, DEFB105A, DEFB105B, DEFB106A, DEFB106B, DEFB107A, DEFB107B, DEFB108B, DEFB110, DEFB112, DEFB113, DEFB114, DEFB115, DEFB116, DEFB118, DEFB119, DEFB121, DEFB123, DEFB124, DEFB125, DEFB126, DEFB127, DEFB128, DEFB129, DEFB130A, DEFB130B, DEFB131A, DEFB131B, DEFB132, DEFB134, DEFB135, DEFB136, DEFB4A, DEFB4B, DES, DHX58, DKK1, DLL4, DMBT1, DUOX1, DUOX2, EBI3, ECD, ECPAS, EDN1, EDN2, EDN3, EDNRA, EDNRB, EED, EGF, EGFR, EIF2AK2, ELANE, ELAVL1, ELN, ENDOU, ENG, EPGN, EPO, EPOR, EPPIN, ERAP1, ERAP2, EREG, ESM1, ESR1, ESR2, ESRRA, ESRRB, ESRRG, F2R, F2RL1, FABP12, FABP2, FABP3, FABP4, FABP5, FABP6, FABP7, FABP9, FAM3B, FAM3C, FAM3D, FAS, FASLG, FCER1G, FCGR2B, FCGR3A, FCGR3B, FCGRT, FCN2, FGA, FGF1, FGF10, FGF11, FGF12, FGF13, FGF14, FGF16, FGF17, FGF18, FGF19, FGF2, FGF20, FGF21, FGF22, FGF23, FGF3, FGF4, FGF5, FGF6, FGF7, FGF8, FGF9, FGFR1, FGFR2, FGFR3, FGFR4, FGFRL1, FGR, FIGNL2, FLT1, FLT3, FLT3LG, FLT4, FOS, FPR1, FPR2, FSHB, FSHR, FURIN, FYN, GAL, GALP, GALR2, GALR3, GAST, GBP2, GCG, GCGR, GDF1, GDF10, GDF11, GDF15, GDF2, GDF3, GDF5, GDF6, GDF7, GDF9, GDNF, GFAP, GH1, GH2, GHR, GHRH, GHRHR, GHRL, GHSR, GIP, GIPR, GKN1, GLP1R, GLP2R, GMFB, GMFG, GNAI1, GNLY, GNRH1, GNRH2, GNRHR, GPER1, GPHA2, GPHB5, GPI, GPR17, GPR32, GPR33, GRAP2, GRB2, GREM1, GREM2, GRK2, GRN, GRP, GSK3B, GUCA2A, GZMB, HAMP, HBEGF, HCK, HCST, HDAC1, HDGF, HDGFL3, HFE, HGF, HJV, HLA-A, HLA-B, HLA-C, HLA-DMA, HLA-DMB, HLA-DOA, HLA-DOB, HLA-DPA1, HLA-DPB1, HLA-DQA1, HLA-DQA2, HLA-DQB1, HLA-DRA, HLA-DRB1, HLA-DRB3, HLA-DRB4, HLA-DRB5, HLA-E, HLA-F, HLA-G, HMGB1, HMOX1, HNF4A, HNF4G, HRAS, HRG, HSP90AA1, HSP90AB1, HSPA1A, HSPA1B, HSPA1L, HSPA2, HSPA4, HSPA5, HSPA6, HSPA8, HTN1, HTN3, HTR1A, HTR3A, HTR3B, HTR3C, HTR3D, HTR3E, IAPP, ICAM1, ICAM2, ICOS, IDO1, IFI30, IFIH1, IFITM1, IFNA1, IFNA10, IFNA13, IFNA14, IFNA16, IFNA17, IFNA2, IFNA21, IFNA4, IFNA5, IFNA6, IFNA7, IFNA8, IFNAR1, IFNAR2, IFNB1, IFNE, IFNG, IFNGR1, IFNGR2, IFNK, IFNL1, IFNL2, IFNL3, IFNLR1, IFNW1, IGF1, IGF1R, IGF2, IGF2R, IGH, IGK, IGL, IKBKB, IKBKE, IKBKG, IL10, IL10RA, IL10RB, IL11, IL11RA, IL12A, IL12B, IL12RB1, IL12RB2, IL13, IL13RA1, IL13RA2, IL15, IL15RA, IL16, IL17A, IL17B, IL17C, IL17D, IL17F, IL17RA, IL17RB, IL17RC, IL17RD, IL17RE, IL18, IL18R1, IL18RAP, IL19, IL1A, IL1B, IL1R1, IL1R2, IL1RAP, IL1RN, IL2, IL20, IL20RA, IL20RB, IL21, IL21R, IL22, IL22RA1, IL22RA2, IL23A, IL23R, IL24, IL25, IL26, IL27, IL27RA, IL2RA, IL2RB, IL2RG, IL3, IL31, IL31RA, IL32, IL33, IL33R, IL34, IL36A, IL36B, IL36G, IL36R, IL36RN, IL37, IL38, IL3RA, IL4, IL4R, IL5, IL5RA, IL6, IL6R, IL6ST, IL7, IL7R, IL9, IL9R, ILK, INHA, INHBA, INHBB, INHBC, INHBE, INPP5D, INS, INS-IGF2, INSL3, INSL4, INSL5, INSL6, INSR, IREB2, IRF1, IRF3, IRF5, IRF7, IRF9, ISG15, ISG20, ISG20L2, ITGAL, ITGAV, ITGB2, ITK, JAG1, JAG2, JAK1, JAK2, JUN, JUND, KCNH2, KDR, KIR2DL1, KIR2DL2, KIR2DL3, KIR2DL4, KIR2DL5A, KIR2DS1, KIR2DS3, KIR2DS4, KIR2DS5, KIR3DL1, KIR3DL2, KIR3DL3, KITLG, KL, KLKB1, KLRC1, KLRC2, KLRC3, KLRC4, KLRD1, KLRK1, KNG1, KRAS, LACRT, LALBA, LANCL1, LAT, LBP, LCK, LCN1, LCN10, LCN12, LCN15, LCN2, LCN6, LCN8, LCN9, LCNL1, LCP2, LEAP2, LECT2, LEFTY1, LEFTY2, LEP, LEPR, LGMN, LGR4, LGR5, LGR6, LHB, LHCGR, LIF, LIFR, LILRB3, LIMS1, LMBR1, LMBR1L, LOC102723407, LOC102724971, LPA, LRP1, LRSAM1, LTA, LTB, LTB4R, LTB4R2, LTBP1, LTBP2, LTBP3, LTBP4, LTBR, LTF, LYN, LYZ, MALT1, MANF, MAP2K1, MAP2K2, MAP3K14, MAP3K8, MAPK1, MAPK14, MAPK3, MAPK8, MAPT, MARCO, MASP1, MASP2, MAVS, MBL2, MC1R, MC2R, MC3R, MC4R, MCHR1, MCHR2, MDK, MET, MIA, MICA, MICB, MIF, MLN, MLNR, MMP12, MMP9, MPL, MPO, MR1, MSR1, MSTN, MTNR1A, MTNR1B, MUC4, MUC5AC, MX1, MX2, MYDGF, NAMPT, NCK1, NCK2, NCOR2, NCR1, NCR2, NCR3, NDP, NDRG1, NEDD4, NENF, NEO1, NFAT5, NFATC1, NFATC2, NFATC3, NFATC4, NFKB1, NFKBIA, NFKBIB, NFKBIE, NFKBIZ, NFYA, NFYB, NFYC, NGF, NGFR, NLRX1, NMB, NMBR, NOD1, NOD2, NODAL, NOS1, NOS2, NOX1, NOX3, NOX4, NOX5, NPFF, NPPA, NPPB, NPPC, NPR1, NPR3, NPY, NR0B1, NR0B2, NR1D1, NR1D2, NR1H2, NR1H3, NR1H4, NR1I2, NR1I3, NR2C1, NR2C2, NR2E1, NR2E3, NR2F1, NR2F2, NR2F6, NR3C1, NR3C2, NR4A1, NR4A2, NR4A3, NR5A1, NR5A2, NR6A1, NRAS, NRG1, NRG2, NRG3, NRG4, NRP1, NRP2, NRTN, NTF3, NTF4, NTS, NUDT6, OAS1, OASL, OBP2A, OBP2B, OGFR, OGN, OLR1, OPRD1, OPRK1, OPRL1, OPRM1, ORM1, ORM2, OSGIN1, OSM, OSMR, OSTN, OXT, OXTR, PAEP, PAK1, PAK2, PAK3, PAK4, PAK5, PAK6, PCSK1, PCSK2, PDCD1, PDF, PDGFA, PDGFB, PDGFC, PDGFD, PDGFRA, PDGFRB, PDGFRL, PDIA2, PDIA3, PDK1, PDYN, PENK, PF4, PF4V1, PGC, PGF, PGLYRP1, PGLYRP2, PGLYRP3, PGLYRP4, PGR, PGRMC2, PI15, PI3, PIK3CA, PIK3CB, PIK3CD, PIK3CG, PIK3R1, PIK3R2, PIK3R3, PIK3R5, PLA2G2A, PLAAT4, PLAU, PLAUR, PLCG1, PLCG2, PLSCR1, PLTP, PLXNA1, PLXNA2, PLXNA3, PLXNA4, PLXNB1, PLXNB2, PLXNB3, PLXNC1, PLXND1, PMCH, PML, PMP2, PNOC, POMC, PPARA, PPARD, PPARG, PPBP, PPIA, PPP3CA, PPP3CB, PPP3CC, PPP3R1, PPP3R2, PPP4C, PPY, PRDX1, PRDX2, PRF1, PRKCA, PRKCB, PRKCG, PRKCQ, PRL, PRLH, PRLHR, PRLR, PROC, PROCR, PROK1, PROK2, PRTN3, PSMB8, PSMC1, PSMC2, PSMC3, PSMC4, PSMC5, PSMC6, PSMD1, PSMD10, PSMD11, PSMD13, PSMD14, PSMD2, PSMD3, PSMD4, PSMD5, PSMD6, PSMD7, PSMD8, PSME1, PSME2, PSME3, PSPN, PTAFR, PTGDR, PTGDR2, PTGDS, PTGER1, PTGER2, PTGER3, PTGER4, PTGFR, PTGS2, PTH, PTH1R, PTH2, PTH2R, PTHLH, PTK2, PTK2B, PTN, PTPN11, PTPN6, PTPRC, PTX3, PYY, QRFP, R3HDML, RABEP1, RABEP2, RAC1, RAC2, RAC3, RAET1E, RAET1G, RAET1L, RAF1, RARA, RARB, RARG, RASGRP1, RASGRP3, RBP1, RBP2, RBP4, RBP5, RBP7, REG1A, REG3G, RELA, RELB, RETN, RETNLB, RFX5, RFXANK, RFXAP, RHOA, RIGI, RLN1, RLN2, RLN3, RNASE2, RNASE3, RNASE7, RNASEL, ROBO1, ROBO2, ROBO3, RORA, RORB, RORC, RSAD2, RXFP1, RXFP2, RXFP3, RXRA, RXRB, RXRG, S100A1, S100A10, S100A11, S100A12, S100A13, S100A14, S100A16, S100A2, S100A3, S100A5, S100A6, S100A7, S100A7A, S100A8, S100A9, S100B, S100G, S100P, S100Z, S1PR1, S1PR2, SAA1, SAA2, SBDS, SCG2, SCGB3A1, SCT, SCTR, SDC1, SDC2, SDC3, SDC4, SECTM1, SEM1, SEMA3A, SEMA3B, SEMA3C, SEMA3D, SEMA3E, SEMA3F, SEMA3G, SEMA4A, SEMA4B, SEMA4C, SEMA4D, SEMA4F, SEMA4G, SEMA5A, SEMA5B, SEMA6A, SEMA6B, SEMA6C, SEMA6D, SEMA7A, SEMG1, SEMG2, SEPTIN7, SERPINA3, SERPIND1, SFTPA1, SFTPA2, SFTPD, SH2D1A, SH2D1B, SH3BP2, SHC1, SHC2, SHC3, SHC4, SKIC2, SLC10A2, SLC11A1, SLC22A17, SLC29A3, SLC40A1, SLIT1, SLIT2, SLPI, SLURP1, SOCS1, SOCS3, SOD1, SORT1, SOS1, SOS2, SP1, SPAG11A, SPAG11B, SPINK5, SPP1, SRC, SST, SSTR1, SSTR2, SSTR5, STAB2, STAT1, STAT3, STC1, STC2, STING1, SYK, SYTL1, TAC1, TACR1, TAFA1, TAFA2, TAFA3, TAFA4, TAFA5, TANK, TAP1, TAP2, TAPBP, TAPBPL, TBK1, TCF7L2, TCHHL1, TEC, TEK, TFR2, TFRC, TG, TGFA, TGFB1, TGFB2, TGFB3, TGFBR1, TGFBR2, TGFBR3, THBS1, THPO, THRA, THRB, TIE1, TINAGL1, TK2, TKFC, TLR1, TLR2, TLR3, TLR4, TLR7, TLR8, TMPRSS6, TMSB10, TMSB15A, TMSB15B, TMSB4X, TMSB4Y, TNC, TNF, TNFAIP3, TNFRSF10A, TNFRSF10B, TNFRSF10C, TNFRSF10D, TNFRSF11A, TNFRSF11B, TNFRSF12A, TNFRSF13B, TNFRSF13C, TNFRSF14, TNFRSF17, TNFRSF18, TNFRSF19, TNFRSF1A, TNFRSF1B, TNFRSF21, TNFRSF25, TNFRSF4, TNFRSF6B, TNFRSF8, TNFRSF9, TNFSF10, TNFSF11, TNFSF12, TNFSF13, TNFSF13B, TNFSF14, TNFSF15, TNFSF18, TNFSF4, TNFSF8, TNFSF9, TOR2A, TPM2, TPT1, TRAF3, TRH, TRHR, TRIM22, TRIM27, TRIM5, TRPC4AP, TSHB, TSHR, TSLP, TUBB3, TXK, TXLNA, TYK2, TYMP, TYROBP, UBR1, UBXN1, UCN, UCN2, UCN3, ULBP1, ULBP2, ULBP3, UMODL1, UNC93B1, UTS2, UTS2B, VAV1, VAV2, VAV3, VCAM1, VDR, VEGFA, VEGFB, VEGFC, VEGFD, VGF, VIM, VIP, VIPR1, VIPR2, VTN, WFDC2, WFIKKN1, WNT5A, XCL1, XCL2, XCR1, ZAP70, ZC3HAV1, ZC3HAV1L, ZYX
Column: Table_1.xlsx-Sheet1-Table_S1_A_number_of_1793_IRGs_retrieved_from_the_ImmPort
Caption: of IRGs was downloaded from the Immunology Database and Analysis Portal (ImmPort, https://www.immport.org) ( **Table S1**)  Click here for additional data file

Genes (717): ABCF1, ABHD2, ABL2, ACAD8, ACAP1, ACER3, ACP6, ACSL1, ACSL3, ACSL4, ACSS1, ACSS2, ACVR1B, ADA2, ADAM9, ADAMTS3, ADCY3, ADGRE1, ADGRG3, ADM, AGAP4, AGFG1, AGO4, AGTPBP1, AGTRAP, AIG1, AKR1B1, ALAS1, ALCAM, ALDH1A1, ALOX5, ALPK1, ALPL, AMD1, AMPD3, ANAPC15, ANKRD22, ANKRD34B, ANKRD55, ANKS1A, ANXA3, AP3S2, APH1B, APMAP, AQP9, ARB2A, ARL2BP, ARL3, ARLN, ARPC5L, ARRB1, ARRDC2, ASCL2, ASPH, ATF6, ATL3, ATP11A, ATP11B, ATP2B1, ATP2C2, ATP5F1D, ATP6V1C1, ATP8B4, ATP9A, ATXN1, AVL9, B3GNT5, B4GALT4, BABAM2, BASP1, BATF, BAZ1A, BCL6, BET1L, BLM, BLOC1S1, BLTP3B, BMX, BST1, BTBD10, C18orf21, C19orf38, C1RL, C1orf162, CA4, CAB39, CACNA1E, CAMKK1, CAPG, CAPN3, CARD19, CARD6, CARS2, CATSPER1, CBS, CCDC125, CCDC22, CCDC92, CCNA1, CCNJL, CCPG1, CCR1, CD177, CD300LF, CD44, CD55, CD59, CD63, CD82, CD86, CD99, CDA, CDADC1, CDC42EP3, CDK5, CDK5RAP2, CEACAM1, CEACAM4, CEBPA, CEBPB, CFD, CHCHD7, CHI3L1, CHIT1, CHKA, CHST11, CHST7, CHSY1, CINP, CKAP4, CKLF, CLEC4D, CLEC4E, CLEC5A, CLSTN1, CLVS1, CMTM4, COG1, COL17A1, COQ8B, CORO2A, CPD, CPEB3, CPEB4, CPNE2, CPNE3, CPNE5, CR1, CREB5, CRISP3, CSF2RA, CST3, CST7, CTDP1, CTSD, CTU2, CUTC, CYBB, CYP19A1, CYP1B1, CYP27A1, CYSTM1, CYTH4, DACH1, DBNL, DDA1, DDAH2, DDIAS, DGAT1, DGAT2, DHCR7, DHRS13, DHRS4, DHRS4L2, DHRS9, DICER1, DLC1, DNAAF11, DNAJC3, DNASE1L1, DNASE2, DNLZ, DOK3, DPP3, DRAM1, DSC2, DSE, DYNLT5, DYRK4, DYSF, E2F3, EBPL, EEF2, EIF4E3, EMB, EMC2, EMILIN2, EML4, ENO1, ENTPD1, ENTPD7, ERI1, ERLIN1, ERO1A, ETS2, ETV6, EXOC6, EXOSC4, EXT1, F5, FAM110B, FAM177A1, FAM20A, FAM217B, FAM53B, FAM53C, FAM89A, FAR2, FBN1, FBXL13, FBXW2, FCAR, FCER1G, FCGR1A, FCRL1, FEM1C, FERMT3, FES, FGF13, FGGY, FHIP1B, FIG4, FKBP15, FKBP1A, FLNB, FLOT1, FLOT2, FMN1, FNDC3B, FOLR3, FOSL2, FOXN3, FRMD4B, FUT7, G0S2, GABBR1, GADD45A, GALNT1, GALNT14, GALNT2, GALT, GAS7, GBA1, GBE1, GCA, GCLM, GCNT1, GJB6, GK, GK5, GM2A, GMFG, GNAQ, GNS, GOLGA1, GPAT4, GPBAR1, GPR137B, GPR141, GPR160, GPR84, GPSM3, GRAMD1A, GRK6, GRPEL1, GSE1, GSN, GSR, GTF2F2, GYG1, GYS1, HEBP2, HELB, HENMT1, HGF, HIPK2, HK3, HLA-DMB, HLX, HP, HPGD, HS3ST3B1, HSD17B12, HSDL2, HSPA1A, HSPA1B, HVCN1, ICAM2, IDI1, IDNK, IER3, IFNAR1, IGF1R, IGFBP7, IL18R1, IL18RAP, IL1R1, IL1RAP, IL1RN, IL4R, IMPA2, INPP1, IPO11, IRAG1, IRAK3, IRF2BP2, ITFG1, ITGA7, ITGAM, ITPK1, JMJD6, KARS1, KAZN, KBTBD6, KBTBD7, KCNE1, KCNMA1, KDM1A, KIAA0930, KIF1B, KIF3C, KL, KLF7, KLF9, KPNA4, KREMEN1, LAIR1, LAMC1, LATS2, LBH, LCN2, LDHA, LDLRAP1, LGALS1, LGALS2, LGALS8, LGTN, LILRA5, LILRA6, LIMK2, LIN7A, LIPN, LMBR1, LMO2, LNPK, LPCAT2, LRG1, LRPAP1, LRRFIP2, LRRN1, LTB4R, LYRM1, MACF1, MACIR, MAD2L2, MANSC1, MAP2K6, MAPK14, MAPRE1, MARCKS, MARCKSL1, MAST4, MCCC2, MCEMP1, MCTP1, MCTP2, MED12, MEF2A, MERTK, METRNL, METTL9, MGAM, MICAL1, MID1IP1, MIDEAS, MILR1, MINDY2, MKNK1, MLKL, MMADHC, MMP25, MMP8, MMP9, MR1, MRNIP, MS4A4A, MS4A6A, MSH3, MSL3, MSRA, MTARC1, MTF1, MTHFS, MUSTN1, MVP, MXD3, MYO10, NABP1, NAGK, NAIP, NANS, NAPRT, NBEAL2, NCF4, NCOR2, NDST2, NDUFAF1, NECAB1, NEDD4, NEIL1, NFIL3, NFKBIE, NHERF1, NLRC4, NLRP12, NLRP3, NME8, NMI, NMRK1, NPRL2, NQO2, NSUN7, NTSR1, OAT, OLFM4, OPLAH, OPRL1, ORM1, OSBPL1A, OSBPL9, OSCAR, OSM, OTULINL, OXER1, P2RX1, P2RY8, PADI4, PAG1, PAM, PAPSS1, PARL, PCGF3, PCMT1, PCNX1, PCOLCE2, PCYT1A, PDCD4, PDE4D, PDGFC, PDK3, PDLIM2, PDSS1, PDZD8, PEAK1, PECR, PFKFB2, PFKFB3, PGD, PGLYRP1, PGM1, PGM2, PGS1, PHACTR2, PHC2, PHKA2, PHTF1, PI3, PIK3AP1, PIK3CB, PIM2, PIM3, PIP4K2B, PKM, PLAC8, PLB1, PLBD1, PLEC, PLEKHG1, PLEKHG3, PLEKHO1, PLGRKT, PLIN3, PLIN5, PLOD1, PLP2, PLSCR1, PLSCR3, PLXNB2, PNPLA1, PNPLA6, POLR3E, POLRMT, POR, PPM1M, PPM1N, PPP1R3B, PPP1R3D, PPP1R9B, PPP4R2, PRKAA1, PROK2, PRSS33, PRUNE2, PSTPIP2, PTEN, PTPN22, PTPRN2, PTRH2, PUS3, PXK, PYGL, QSOX1, QTMAN, RAB20, RAB24, RAB27A, RAB29, RAB31, RAB32, RABAC1, RABGAP1L, RABGEF1, RANGAP1, RASA2, RASGEF1A, RASGRP4, RASSF4, RBKS, RBMS1, RETN, RGL1, RGL4, RGS3, RHBDD2, RHOU, RIT1, RNASE6, RNF141, RNPEP, ROPN1L, RPL38, RPP25L, RPS6KA3, RPS6KA5, RRAGD, RRBP1, RSBN1, RTN3, S100A12, S100A8, S100P, S1PR4, SAMD8, SAMSN1, SCFD1, SCIMP, SCPEP1, SDHAF3, SEC23B, SEC24A, SEL1L3, SEMA4A, SEPHS2, SERPINB1, SERPINB2, SERPINB8, SESN2, SFT2D2, SFXN1, SGK1, SGMS2, SH3BP5, SH3GLB1, SH3PXD2B, SHOC1, SIGLEC5, SIGLEC9, SIL1, SIPA1L2, SIRPD, SIRT5, SLA, SLC11A1, SLC12A9, SLC1A3, SLC22A15, SLC25A28, SLC25A40, SLC26A8, SLC2A6, SLC36A4, SLC37A3, SLC40A1, SLC46A2, SLC49A4, SLC51A, SLC7A7, SLC9D1, SLCO4C1, SMAD1, SMPDL3A, SMS, SNTB2, SNX3, SOCS3, SORT1, SOS2, SPECC1L, SPINT2, SQOR, SQSTM1, SRPK1, SSH1, ST3GAL4, ST6GALNAC3, STAT5B, STIMATE, STK17B, STK3, STN1, STOM, STXBP2, STXBP5, STYXL1, SULT1B1, SUMF1, SVIL, SVIP, SYN2, SYTL3, TAOK1, TAPBPL, TBC1D15, TBC1D7, TBC1D8, TCN1, TDRD9, TFF3, TIFA, TIGD3, TIMP1, TIPARP, TIPE3, TLE1, TLR1, TLR5, TLR8, TM2D1, TMEM120A, TMEM165, TMEM169, TMEM185B, TMEM260, TMEM88, TMLHE, TMT1B, TMTC1, TNFRSF10D, TNFSF13B, TNNI2, TNS3, TOR4A, TP53I3, TPK1, TPM4, TPST2, TRAP1, TRAPPC1, TRAPPC6A, TRIM25, TRMT6, TRPM2, TRPM6, TRPS1, TSC22D3, TSHZ3, TSPAN2, TSPO, TTC9C, UBA6, UBE2J1, UBFD1, UGCG, UNC119B, UPB1, UPP1, VNN1, VPS25, VPS35, VPS8, VSTM1, VWA5A, VWA8, WDFY3, WDFY4, WIPI1, WSB1, WSB2, YIPF1, ZDHHC19, ZFP36L2, ZKSCAN7, ZNF281, ZNF438, ZNF467, ZNF613, ZYX
Column: Table_5.xlsx-tbale_s6-Table_S5_A_list_of_743_genes_in_the_brown_module_by_WGCNA_in_GSE65682
Caption: = 3e-54; Figure 1C . There were 743 genes in the brown module ( **Table S5**)  Click here for additional data file

Paper: PMC10076848
